Paper: PMC3237566
Gene lists read by software from the paper's tables and supplementary files (Rummagene). Names were converted to human gene symbols, whatever the organism studied; row order is not kept.

Column: pone.0028897.pdf-0-Unnamed_4
Genes (6): QPCT SERPINA1 GCA AGA GCG GGT1
